Source: Rummagene, which extracts columns of genes from supplementary tables. Genes are given as human symbols even where the study used another organism, and not in the table's order.

Genes (10): ALDH7A1, HPRT1, GUK1, GMPS, GUCY1B1, GUCY1A2, APRT, ITPA, NPR1, GMPR
Column: v1.xml-Table_7-Protein_Symbol

Paper: PMC13670585
